Paper: PMC7427672
Gene lists read by software from the paper's tables and supplementary files (Rummagene). Names were converted to human gene symbols, whatever the organism studied; row order is not kept.

Column: 40348_2020_Article_101.nxml--Gene
Caption: recent years, other genes have been identified causing a clinical picture of OI. Table **1**  A list of these genes together with the encoded proteins that are changed as well as the mode of inheritanceAutosomal-dominant inheritanceCOL1A1COL1A2IFITM5P4HBAutosomal-recessive inheritanceSERPINF1CRTAPP3H1PPIBSERPINH1FKBP10SP7BMP1TMEM38BWNT1CREB3L1SPARCTENT5AMESDPLOD2SEC24DX-linked inheritanceMBTPS2PLS3
Genes (22): BMP1 COL1A1 COL1A2 CREB3L1 CRTAP FKBP10 IFITM5 MBTPS2 MESD P3H1 P4HB PLOD2 PLS3 PPIB SEC24D SERPINF1 SERPINH1 SP7 SPARC TENT5A TMEM38B WNT1
